Paper: PMC8264799
Gene lists read by software from the paper's tables and supplementary files (Rummagene). Names were converted to human gene symbols, whatever the organism studied; row order is not kept.

Column: DataSheet_2.xls-cutoff_0_4-Correlated_Gene
Caption: genes (eighteen positively correlated and four negatively correlated) showed significant coexpression with TFPI2 ( **Supplementary Material Data Sheets 1**)  Click here for additional data file
Genes (1925): SYT11, ATXN7L3B, MYO1G, PLXNA1, HMGXB3, DIO3, CSNK2B, DUSP5, CLPB, FAHD2B, ALCAM, GOLT1A, DECR1, RNF5, ASB9, FLYWCH2, GJC1, MICU1, HPRT1, LAMB3, MMP12, CBX5, WHR1, SIAH2, CXXC5, XBP1, RELT, TFG, RNF123, SYTL4, SCHIP1, RPS18, TEKT3, FABP3, SYNJ2, B3GALNT2, EFCAB12, UQCC1, SLC25A45, LURAP1L, TRIM67, CLDN3, MAB21L1, IL22RA1, CDR2, CCNB2, F5, PALM3, HMCES, HTR2B, NPRL2, EGF, KANK1, GNAO1, COBL, SORCS1, TRAK1, PSMD12, MKS1, PSMD7, NUP88, MMP16, HSPA5, RIOK2, EXO5, SRCIN1, TRIM27, CALB1, BDNF, TRIL, TM4SF1, CHST11, FN1, FGF5, ZNF362, ACAD10, MORN1, FAM86B1, NICN1, PTPN23, BCAP29, CARNS1, ENTHD1, DDX1, ZDHHC5, ZFP82, RAB43, FIBCD1, TTC8, SRGAP1, NT5DC3, RAD23B, SENP3, TRUB2, HPS1, MANBA, CDCA7, B3GALT2, GLIS3, HLCS, BMPR1B, RIDA, ANGPTL4, NR0B1, GRIP1, VAV2, ST3GAL1, TEX19, IRF5, PACC1, FBXO17, GABRB3, UBXN2B, BMP2, FOXRED1, ZNF746, KIAA0319, TMEM45A, SIRPA, LEO1, TMEM115, RNF43, NDUFAF1, FEM1C, SPOCK3, NTF3, CATSPERD, PEPD, NDUFV2, GCGR, PTPRD, GATAD1, C8G, ROPN1, CRHR1, APEH, IL11RA, LETMD1, EIF4E2, DDAH1, PRR5, GPRC5A, TENT5C, PMEL, FMO4, SPOCD1, TRIM63, NSRP1, UBR7, SAR1B, MYOM3, NTNG2, RBMS1, NPTX1, GJC3, CASP8, AGO1, NUDT16, ADPRH, PYGM, LDLR, TEAD2, MRPL22, TMEM101, ANKRD10, PCBD2, GABRD, CA12, RTN2, MTREX, TMEM70, CUTA, CALCRL, BEND5, ATP2B1, ZDHHC3, RAB31, CTSE, IMMT, FAHD2A, SYNE2, PARD3, ROR1, PGM5, LSM12, SEC14L2, CDH23, PELI3, AK5, DNAH3, PTPN13, ELOVL7, ANGPT2, CDH2, DNAAF5, OTULIN, SLC9A7, ADGRG1, RING1, METTL8, ZNF416, HSD17B8, E2F8, MT3, PPA1, GCNT4, LRCH4, EXOSC9, DHDH, TWIST1, ADAMTSL5, PDCD6, IFT122, LSM2, NCBP1, PAIP2B, ELOVL4, RYR3, C1GALT1C1, FSD1, STAT5A, LRRC75A, ATP8B2, GPR173, AUH, S1PR5, ITPKA, CDC42BPG, TMEM41A, SUB1, RPL10A, DERL2, ANO4, BAALC, TPRA1, LMO7, PLEKHG6, PSMD14, ANKRD30B, JUP, MYOF, ABCC2, ABCA13, ARHGAP11A, ME2, FCGRT, NME6, TBC1D22B, TPM1, KDR, CD5L, FAM171B, REEP1, ATP8B3, KIF11, CRTC3, ARHGAP18, MMP11, ADAMTS9, GGPS1, CERKL, ABCC9, S100A4, TMBIM4, STATH, UBE2V2, RASAL2, SEMA4G, SLC16A9, TNFAIP2, B3GNT7, ZBED2, PRKCD, METTL2A, PHTF1, GABARAPL1, LHFPL6, KLC4, PSEN1, SGMS1, FGF12, SLCO3A1, TRIOBP, INKA1, DLL4, FADS1, TNFSF12, BDH2, SKI, DCHS2, CLXN, SIK1, RAPGEFL1, JAG1, KLF4, ALG5, CKS1B, GLI2, ANAPC13, GPR62, NUSAP1, SLC25A17, KLF15, EFNA3, SCMH1, SUSD4, CRYM, PHC2, EEF1A2, PADI1, SLC35E3, MGAT2, EXTL1, FILIP1L, CCDC12, INSYN2A, PACSIN3, HMGA2, ATP6V1C2, ETV5, GRIN2A, SNRPD1, PDIA2, ANO10, PTPRO, B2M, VEGFA, PHF1, ERICH5, CISD2, SPDYE3, DUOX1, AMIGO2, NUAK2, LARS2, GOLGA3, FOXD1, DOCK5, PC, SMPDL3B, S100A3, GGT1, DENND3, ISG20, RPL24, ECEL1, CNTNAP5, PPM1M, STOM, RHOF, CBFB, GBP2, PLN, PIWIL4, TNFAIP6, TCF12, USP19, RHPN2, CRABP2, IL1B, AGPAT5, WNT10B, EDNRB, PAQR7, MAP3K12, RFTN1, BCL2L12, PITPNB, ZSWIM8, TPPP, DENND1A, ZNF394, RAD51AP1, CENPO, KLHL21, VIRMA, KIF1C, DOCK10, CA4, IDE, AHNAK2, TUSC2, CXCL2, TMEM209, GLRB, PPP1R14C, SNX25, NFATC2, ZNF589, RDH11, TOB2, TEP1, COL4A1, C4A, TTL, RIMBP3C, H1-10, PHF21A, ZNF750, PLPP3, AFAP1L2, DNAL4, RNF122, ANG, BCAT1, PLXNA4, KANSL2, NCKAP5, RPL26L1, RCOR2, AGFG1, PTPRR, NUAK1, GTSE1, PKNOX2, AURKA, CADM1, CYSLTR2, RPL35A, GLIS2, CALCOCO1, ARSJ, MAGEF1, SLC25A38, ERP44, XTBD1, BATF3, PODN, UMPS, PLEKHF2, RNF7, IL6, GJA5, INPP5F, ZCCHC14, CIT, ZXDC, PDSS1, PLCD4, FAT3, SPOCK1, PAK6, TPM4, YWHAZ, MGRN1, NUF2, PSMA3, STEAP1B, COL14A1, TSC22D3, RNF182, DIRAS2, MED6, RASSF2, SCCPDH, NHS, DUSP10, HAUS8, XXYLT1, NFATC1, CCN1, FAM117A, RIMBP3, HDAC11, PLEKHB1, ELOVL6, QRICH1, MAP3K21, SHE, MFF, ATP6V0A1, LIPG, KPNB1, UHRF1, ITGB8, TMEM87B, CCKBR, ARF4, PHYHIP, CPE, KCNJ8, ETS1, MYEOV, KRT18, CD83, TRIML2, PRRC2A, PPP2R5C, BRIX1, ONECUT1, CRTAC1, EPRS1, ADRA2C, GNAI2, XIRP1, RNF149, HSFX2, EXOSC2, NAAA, SPRY4, SRRM4, ANO6, CFB, APOM, RSAD2, CALHM1, MDP1, HS6ST2, MIMS1, FRAS1, SERPINB8, PITHD1, LSAMP, SMARCD3, SLFN11, REEP3, IGF2BP3, LRRN3, EIF1B, ACSS3, TSPYL5, KLHL14, COX6C, RBP7, NELL1, AK4, CCT5, ST6GAL1, IRF2BP2, TKT, ZNF599, SLC46A1, ATCAY, BDKRB2, NLRC5, ABTB1, LRRC56, KCNB2, AGPAT1, GMDS, STK26, PSD2, ARC, CHN1, INPP5J, SKA3, FLI1, ATG2A, NOP58, KLC3, ABCC12, STC2, SLC25A30, DET1, ELMOD1, FKBP3, LRR1, BCL3, RPL14, VDAC1, HEXIM1, NDUFA9, MASTL, COL12A1, TUBB4A, KITLG, LRATD1, ALDH1L1, S100A6, XRCC5, ZIC2, LONRF3, PABPC4, TSPAN3, HEXB, DOCK4, PFKP, A4GALT, COL5A3, ABT1, ADAM11, HTRA3, KCNJ11, PAEP, ACAT2, DLST, NAA80, PTGER4, CHI3L2, RPS12, COCH, SPRN, FCGR3A, PI15, CC2D1B, SUMF1, ITGA4, NCKIPSD, REEP2, DDIT3, FJX1, BAP1, MTFR1L, ME1, TIPE3, TEAD3, GCNA, CYB561A3, FBXW9, ENO3, ZFP91, DNM3, ST13, SLC49A4, GREB1L, CCDC81, LETM2, CHAC1, CALCA, E2F7, ZNF580, CPNE5, RPL29, HYAL2, CEBPG, PRRT4, CCL4, STX3, PCDHGC3, PARPBP, SUGT1, COL17A1, SNX20, GLRX2, AMZ1, CACNB1, PCSK1, BMERB1, TMEM44, DAXX, PTGS2, NYNRIN, SCN1A, FEZ1, NWD1, HES1, CORO6, TESK2, TFF3, ZNF483, ZSCAN1, SLITRK2, TLL2, CDC25C, OLIG1, MORN3, RAF1, EHMT2, KCNH2, SPAG1, MDC1, VWA7, RABL6, MAPK10, TSPAN6, JAGN1, ZNF619, TTBK1, SIPA1L2, CENPF, NRP1, ASPG, PARVA, STPG1, HECW2, SOCS3, ACSL1, HOPX, CDH18, GATA4, MAFA, RRM2B, PRDM16, ANKRD34A, SH3KBP1, PROC, ITGAX, TNFRSF12A, CTF1, POMP, CAB39L, COX7A1, CASKIN1, OTUD7A, APLP2, TGFB2, CHRNA6, SLC6A16, ATP2A2, MC5R, ABCC3, TNFRSF11B, PHLDA2, SNAPC3, CASTOR1, SATB1, PPP1R12B, LMNB1, DLL3, CCDC71, UBXN11, CACNA1I, FHDC1, ITGA2, ZFHX4, IFNAR1, IP6K2, INHBA, TMEM68, ZNF592, ACHE, SRGAP3, VKORC1L1, MCMBP, SNUPN, CEBPD, THBS1, E2F5, SLC38A5, GALNT17, BRPF1, AQP3, ZMYND8, EDIL3, SPHK1, SEMA3E, HS3ST1, SCRG1, WASHC2C, ADORA1, ABCF3, TSPAN2, RASSF4, DVL2, SLC39A8, RAB7A, CDK2AP1, VCAN, MRPS25, KANK3, GAD1, GABRE, PCLAF, UGT8, FKBP10, CHCHD6, RHOU, EIF4G1, SDR16C5, RMDN1, ZC3HC1, ANXA1, MAPKAPK3, RABL2B, MAP10, SHROOM3, JAKMIP1, CARD14, LHX9, MRPL1, RHOB, TMEM154, FOXF1, TUSC1, GEM, TRIM51, WDR72, DHRS7, TENT4B, PRDM12, PLCB1, NIF3L1, MACROH2A1, SGMS2, MPRIP, TBCK, PRR4, ADRB2, CDC42SE1, PRNP, TCN1, LRIT3, ZWINT, RUNX1, COQ10B, GPR153, PCYT2, OR51E1, NIPAL4, NMNAT3, ATF6B, XPOT, ADCY1, CAPS, PPP3CC, KIF14, DNAJC12, TREX2, ABHD14B, SOBP, AMMECR1, TMEM150A, DNER, B4GALNT4, ATPSCKMT, PTGER3, AGPAT4, TMEM178A, KCNG2, FDFT1, B4GALNT1, MFSD2A, MRPL16, MAP9, KATNAL2, SIGLEC10, DEPDC1, PSMC1, PSTPIP2, ZNF536, TOP2A, CCNE2, ULBP1, RPS10, UNC5D, ZBTB12, ZNF497, CERS6, PSMG3, COPS5, RAB34, ACSF2, KDM4B, FOLR1, GNGT1, PPP2R2B, SEC11C, TRPM8, TATDN2, FAM120C, MPHOSPH9, CRY2, HTATIP2, ABHD3, MAGOHB, P4HA1, PRDM6, FDCSP, ARHGAP27, POLR2D, DUSP15, ISM1, HTRA1, TTC7A, ADM2, MEGF11, PAPSS2, ZNF365, METTL17, TECPR1, DCAF11, ANOS1, TTC21A, GRM5, LYRM4, LIMS2, TRIB1, PRRX1, PLPP5, FAM216A, GAB3, KIF18A, GPC4, PCDH10, KHDRBS3, PTP4A3, PDP1, KCNA1, RETREG1, RAB3IP, GABRA5, CEP55, SQLE, GTF2H4, ITGA7, MMP7, PPP6R3, ITPR2, HTN1, BAMBI, CETN2, NUP85, UBE2E3, RREB1, MSTN, CAND2, G0S2, MTBP, MELK, DOK7, PIK3R4, MCM10, GPR37L1, ARHGEF28, EFHD1, RNF152, CACNB4, RASGRF1, ADAM19, MCCC2, RUMY2, CTH, DKK1, TAF5, SMIM1, PARP3, CALHM2, SEC13, TICAM2, SAP30, HMMR, VMAC, RUNX1T1, HPSE, EGR1, CPNE7, DEPDC1B, POMGNT2, FRMD5, PANX1, RHOA, NELL2, MSX1, CRIP1, CITED1, CEP72, RUVBL1, TOB1, PGGHG, SLCO5A1, POLA1, KCNJ12, STEAP1, KCTD17, HECTD1, JPH1, PMM2, ADCK5, RHCG, SMIM43, VSIG10, OPCML, MEX3D, CIZ1, SH2B3, NCBP2AS2, IL20RB, PAWR, ICAM4, CCDC68, TSC2, SMOC2, RBPJ, ACIN1, PCSK5, NGEF, SETBP1, VMA22, ADCY2, JUNB, ARX, SFXN1, NCAPH, ARMC9, FANCE, MMP9, MRPL35, ATXN2, FIP1L1, TRMU, EPOR, COL9A3, ARHGAP19, TNFRSF8, KLHL38, MARVELD3, PBX3, SMIM10L2B, NFAT5, ABCB4, ST8SIA1, CCDC127, LNP1, SGCB, CLGN, UBE4A, NFYC, TPD52, RGS7, ARHGAP10, KISS1R, RPSA2, TMEM64, CKS2, ACAN, PLEKHG1, OAF, HSPA4L, AVPR2, ITGB3, RRP9, ABCB10, NOX5, PMP2, HSP90B1, COQ2, CAST, CHN2, RPL15, TBX2, SPC25, CYP24A1, SOS1, CD82, APP, KCNJ4, NCR3LG1, BAZ1B, FAF2, COPG1, LCORL, HAP1, PKIA, DUSP22, VAMP3, RASL11B, HDAC4, FLVCR1, TSPAN13, CREB5, SIGLEC12, TRPC3, PTGER1, EGR2, SLC44A3, IARS1, PLCXD3, RADIL, PCBP3, RELL1, GIPC3, ZBTB9, TLCD5, ECD, FAM50B, NOCT, BAZ1A, MRPS28, NOTUM, FSCN2, IQGAP1, ADGRL2, PAM, PALM, XYLB, KBTBD12, PLPPR4, MAN2B1, FAM20A, SRSF1, NDUFB4, RCAN3, MAP3K20, AIM2, EPHA4, PPL, NRG1, CTSF, ENPP2, HAAO, PLK4, SLC4A5, FOLH1, CDIP1, CD58, MIB2, STRADA, THPO, GSTO1, KCNJ6, MYO5B, NHEJ1, TIMM17A, SLC1A1, FGF22, TMED2, CDK15, PTGFR, CHEK2, LIX1, MEX3C, NLGN4X, UBE2O, BEX3, ANO9, MAL2, PLA2G15, BNIP1, PTPRE, RUMY4, ADAMTS4, GJC2, SLC6A1, VPS33B, ODAM, TSGA10IP, SLC4A8, SIX4, RASGRP1, PLCD1, ACR, CDC6, HIF1AN, ZNF575, REEP5, FKBP5, GPR27, KIF25, PLEKHG2, BRINP1, SORL1, PHLDA1, LURAP1, COX7A2L, DDX23, NATD1, RACGAP1, SH2D5, SPATA9, NADSYN1, CENPU, SLIT1, AZGP1, SH3RF2, SLC6A6, CCDC8, PLXDC1, JAKMIP2, PRXL2B, PRR5L, LHFPL2, BAG2, ELP6, CDH17, RNF125, LYPD3, PLXNB1, KRABD3, SMIM10L2A, PELI1, TSFM, ST8SIA4, TCF7L1, SYT5, ARMCX6, SLC9B2, SOCS2, TRA2A, GBP1, LOXL3, SCN1B, TENT4A, CALM1, SRD5A3, NOG, GNPTG, CHRNA5, SYT9, SLC27A6, ITGA6, DUSP14, TIMM23, TNNI3, DNAJC7, MAST3, RAP1B, NUDT9, TMX4, FBXO7, LRCH3, CDK11B, STBD1, SYT2, DGLUCY, STAT3, SBSPON, ZNF836, KIF5C, SLC2A14, SLC41A3, GPD1L, MTMR14, ADAM9, GFRA1, TNFRSF19, TUBB, WEE1, AHCYL2, PLEKHG4, CGAS, FLT1, ARFGEF1, ANKRD53, CELF2, TNFRSF1A, MANEAL, MMAA, OLFM1, XKR4, SLIT3, NKAIN4, DPH2, LYN, ITGA5, VTN, FBL, NOVA1, SULT4A1, INTS8, TFAP2A, SFXN3, GYG2, PLCE1, TRIM9, LAMB2, HJURP, ZBED1, YY1AP1, GRM8, CASP3, B4GALT3, KIF20A, RPL11, NECAP2, SFT2D2, ATF3, EGR3, LPCAT1, LEFTY2, SHISA2, SERPINE1, SFXN5, FZD7, NDUFAF5, SERPINE2, MAP3K11, HNRNPUL1, FABP5, CTDSP2, DNMT1, WIZ, PGAM1, RASL11A, MTERF3, SDC2, TAF2, TMA7, USP4, APOC2, ATP6V1H, SEC14L5, CDV3, GADD45G, WDR55, ATAT1, BCCIP, CUL9, LRRC4, AKAP5, B4GALT2, BICDL1, SPIRE1, NBEAL2, EXOSC8, PECAM1, CALCR, R3HDM1, HDC, CARD11, CD9, ZNF185, TBX19, CNIH4, ACACA, EED, RBM15B, CHCHD4, ROPN1B, OSR2, SPACA9, FAM131A, NEK2, IAH1, PCDH17, CDH6, ZFP36, NCAPG, MRPL15, EEFSEC, MAP1A, EMC4, DALRD3, ARHGAP31, CCBE1, RPLP1, SMN1, CRTAP, IP6K1, PPARD, PRKDC, RPL32, LMCD1, CFI, BFSP1, LY6G5C, DIAPH3, CLDN2, GPR63, SLC17A5, EGFLAM, ARHGAP29, LAYN, PLXND1, EIF4A2, HS6ST3, KCNQ2, DLL1, TIMELESS, FANCI, POLE2, NT5E, PRRT2, NPNT, DNAJC25, GREM2, TTC4, KRT80, RNF19A, LYPD1, P3H2, SLC25A26, OGG1, DIPK1B, SNRPG, UNC50, FILIP1, OXTR, NUDT18, ANPEP, CTNNBIP1, ZNF598, CDH13, TUBA8, ELFN2, CA8, CD109, GFPT1, RYR1, SLC38A2, ELOC, USP20, TRIM39, FBXO43, PIK3C2A, CEMIP2, TMEM254, MSC, BUB3, TARS1, CENPE, ADAM22, ACSL3, ZNF671, CRIP2, MGST2, DYSF, COMMD6, GORASP1, LRIG1, KNTC1, CCL4L1, STK33, OSBPL6, SUGCT, GALNT13, MCM6, HYKK, BMP7, SGSM2, ATXN10, BCO2, CRCP, MYO7B, EMC7, NEIL3, TMCO1, CENPL, EHHADH, OTULINL, A1BG, SLC35E4, IL3RA, PDE1A, SNTB1, TBC1D8, PDLIM5, AP2M1, SCG2, TBCE, RPS19, MAGIX, ARSH, CCHCR1, DIPK1C, ADAMTS5, ENPP4, ST8SIA2, SLC45A3, CMAS, DTNBP1, PCOLCE2, LYSMD4, TAMM41, ORC6, CAMK1, PPM1K, PROS1, GPR176, PCK1, DCUN1D3, MTCL1, CDK2, ASAP2, TFCP2L1, SELENOS, MON1A, TMEM185A, SLC46A3, IL11, SLC27A2, THUMPD2, LOXL4, PTPRH, YPEL4, NCAM1, CCNA2, SDK1, TIMMDC1, RTL8B, DOK5, HMGB2, HDAC6, SHQ1, RAB10, TMT1B, MC1R, ACAA1, ASTE1, NDRG4, ACAD9, THBS2, RAPGEF3, OSBPL3, STK17B, HEMK1, PTRH2, ZFAND3, ST6GALNAC2, MAPK12, C2CD2, ZER1, CCDC159, GLB1, ADAM17, ACKR2, PML, PPP1R11, PRLR, CFAP45, CORO1C, HSPA4, CSNK1D, RPL22, PKM, ATG7, SSC4D, MYH14, ACKR3, DSN1, ARPC4, MBD2, PPP1R3C, FBXL7, PSMA6, NEGR1, WDR82, CDC123, DPY19L4, TMEM132D, CCNO, PPP5C, PRR16, ZBTB47, CDK1, SEL1L3, COLGALT2, NOS1AP, LIF, SLC35F6, SCX, MOXD1, CDH24, ABCG4, SDCBP, FADS2, EPHA8, TRAM1, CRELD1, SETD7, RABL2A, SLC17A9, SERP1, HOMER1, IGHMBP2, BRSK1, SLC8A1, IFFO2, LEKR1, SRGAP2, TDRD10, HCN2, ABL2, SPIDR, WARS1, ASAP1, EDN2, THOP1, RUMY1, CNIH3, LONRF2, HSPA1L, NSMAF, SLC39A9, DNAL1, PPP3CA, GATA6, MAP4, SEMA4C, NTN1, CDCA7L, MPZL2, CALY, RANBP17, SLC38A9, FOXD3, ANLN, PSME4, PTHLH, CNR1, RAP1GDS1, TBK1, TMPPE, SEPTIN11, VDR, CAMK1D, DVL3, DUSP7, MORC2, GRIA3, AQP4, NID2, ZNF773, RAB11FIP1, SYNPO2L, CLCF1, DHTKD1, SHCBP1, SPARC, LRP2, SIAH3, MROH5, SELENOI, ANKRD2, SLC22A17, LTA4H, RXRB, LGALS1, GTF3A, DGKA, FBXW12, CLDN1, TTC19, SERPINB6, SAR1A, ADAMTS18, SRP19, PBDC1, DHRS7B, ZNF835, MAPKAPK5, MTDH, SERPINA3, DLGAP5, PLAAT1, PHF24, TNK2, TTC13, CHI3L1, MPL, SLC12A8, UCHL1, SPCS2, NECTIN4, DRC3, NQO1, KLHL42, EIF4E3, RNF115, ID2, RIMS2, PARP8, TRIM36, ESYT3, SLC38A3, MSL1, MARCKSL1, SRSF9, PCNA, EFNB2, CAMSAP2, AZIN1, TCHH, FZD5, FOSL1, TUBB3, MMACHC, CNTF, AP1S3, GLUD1, FARS2, RP1, STC1, CHD7, NANP, TNFRSF21, KCNMB4, DERL1, KCNK1, PARL, DCSTAMP, FHL3, ATP4A, IMPA1, SLC2A3, NFIA, PXDNL, DYRK2, NRROS, TIPIN, PIGL, MFAP2, LMO4, SPATS2, CYP51A1, NARF, TNFRSF18, SLC16A6, PLA2G4C, NETO2, PIPOX, IGLL1, LBR, PUM3, COPS8, TMEM42, MRPL13, FAM111B, MYO19, DPP4, GUCY1B1, CABLES2, CPVL, TSC22D1, PARP2, ACADVL, STARD4, EIF2B5, SAMD8, BST1, HYLS1, PGR, LAMA1, RAMP2, FBXL8, MCM2, MCM4, PHYHD1, ASIP, PPP1R1A, ZNF467, OSGIN2, BPNT2, SH3GL2, INHBB, ZEB1, ACTR6, IBSP, MCL1, TTK, LRRTM2, FAM163A, PRDX4, TANC1, SFI1, TJP2, GUCY1A2, ZDHHC13, TMEM132A, FKBP11, MDH1, GCC1, ADGRB2, TSEN2, MRPL43, MYCN, COTL1, MKI67, HIPK2, KCNN4, MCUB, NDC80, C1R, CA2, NISCH, HFE, VAX1, PITPNM2, NECAP1, PLXDC2, TRIM65, ZNF853, CAMSAP3, AGFG2, ASPM, RRM1, SLC7A11, STING1, MBD5, TMEM203, TENM4, SOX3, IQSEC1, EMC2, TCEA1, LSM14B, ATM, CENPS, RASL10A, ATOSB, OLIG2, EZH2, ECHDC3, LCTL, GSTA3, VGF, THBD, RPSA, ATP1B2, NR2F1, HYAL1, CSRP2, KCND2, GPR162, GPD1, LARP4B, GDF15, GJA1, CACTIN, RDH10, SURF4, TPRG1L, HNRNPM, TMEM165, ZNF677, CCDC51, NECTIN1, TRPM4, MUC12, EYA4, TSPAN31, CKAP2L, SMARCC1, TLCD1, LARS1, FOS, ATAD2, MAP1B, WASF2, ADGRB1, EIF3L, COQ6, SCAP, PRDM8, CDH1, PCDHGC4, LZTS3, FNDC1, BCL2L13, TACR2, MAT1A, TBX20, GLDC, CPSF2, ASIC2, ADIRF, PAX6, KCTD8, ANXA4, ARHGEF37, GALNT18, EFS, ZFPM2, POPDC3, MYO9B, RALGAPA1, SNTB2, DHX30, SOX11, JKAMP, OSGEP, GPR12, SLC11A2, CSN2, CAVIN1, IRF1, GREM1, TRABD2A, DMC1, SRPX, MCU, MGST1, PSMD2, KISS1, SCG5, FST, NDFIP1, SMARCA5, SLC6A8, COL4A2, SULT1A3, SDHA, ECM1, ITGA9, ANP32E, EPS8L2, NEXN, SERINC3, AIFM2, LGALS3, ADD2, THOC5, PSMC2, JARID2, SLN, OTX2, MKRN2, ARG2, BRK1, SACS, EIF2S1, PBXIP1, ISY1, GPHRA, SLC16A8, SLC38A6, GPR156, CNKSR2, THBS3, CALM2, MED29, NEO1, BBS1, FRMD4A, SMAD9, LSM3, KIF9, ESR2, TRIM59, CRMP1, S100A2, PIGZ, TEX15, ILKAP, CDC45, SLC41A2, OLFML2B, DCTN3, FLYWCH1, OVOL1, NES, RRM2, KCNK9, DNASE1L2, BUB1, KLHL35

Column: DataSheet_1.docx-0-up_regulated_genes
Caption: genes were differentially upregulated and 26 were downregulated in the C918 cell line ( **Supplementary Table 1**)  Click here for additional data file
Genes (26): KRT7, PAX8, FBN2, PKP2, ARHGDIB, MME, BNC1, TGM1, ELOA, VEGFC, EPHA2, CCN2, LTBP2, CPS1, PLAU, TFPI2, HCLS1, TFPI, KRT8, SAA1, BIRC3, KCNK1, TIE1, TM4SF1, SEMA4D, LIF

Column: DataSheet_1.docx-0-up_regulated_genes_1
Caption: genes were differentially upregulated and 26 were downregulated in the C918 cell line ( **Supplementary Table 1**)  Click here for additional data file
Genes (22): FBN1, DDR2, NFKBIA, SMTN, COL6A3, S100A1, ALCAM, COL1A1, LSP1, PLAUR, JUN, HBEGF, IL15RA, CA1, IGFBP1, ETS2, TRIM22, LRRC17, MSX1, NNMT, FLI1, ETS1

Column: DataSheet_1.docx-0-down_regulated_genes
Caption: genes were differentially upregulated and 26 were downregulated in the C918 cell line ( **Supplementary Table 1**)  Click here for additional data file
Genes (25): RARB, MYLK, GPM6B, S100B, PLP1, IRS1, NAIP, APOD, S100P, TYR, GSTM4, HLA-DMA, CHL1, A2M, TF, ABCC1, ABCC2, ST6GAL1, CTH, CYP27A1, ST6GALNAC2, LUM, APOC2, MLANA, ST8SIA1

Column: DataSheet_1.docx-1-Unnamed_0; DataSheet_1.docx-2-Unnamed_0
Caption: genes were differentially upregulated and 26 were downregulated in the C918 cell line ( **Supplementary Table 1**)  Click here for additional data file
Genes (20): TGM1, PAX8, ARHGDIB, SAA1, VEGFC, TFPI2, BIRC3, FBN1, JUN, FBN2, TFPI, HCLS1, SEMA4D, TRIM22, BNC1, PKP2, MME, PLAU, LIF, KRT8

Column: DataSheet_3.xls-spearman_cutoff_0_4-Correlated_Gene
Caption: To interpret the potentially discrepant role of TFPI**2**  Click here for additional data file
Genes (22): NT5E, TUBB4A, PLAUR, CDCP1, KRT18, IL1B, NFE2L3, GNG11, IL11, BMAL2, SLC9A7, MCUB, DIPK1C, CCL20, PTX3, GEM, ESRP1, HACL2, OCIAD2, LIF, SEMA3A, PCSK1
